Paper: PMC11053134 (part 1 of 2)
Gene lists read by software from the paper's tables and supplementary files (Rummagene). Names were converted to human gene symbols, whatever the organism studied; row order is not kept.

Column: 41598_2024_59747_MOESM5_ESM.xlsx-Sheet1-Upstream_gene_ID
Genes (1003): WIPI1, PCNX3, CBLB, TMEM239, CILP2, XYLB, TRAF5, EFHD1, KRTAP5-6, CA8, LRRC3C, GAB1, CENPF, SPAAR, FAP, TMEM74, QARS1, NRN1L, SMIM30, GBA1, DNMT3A, HORMAD2, LAT, SBF2, MIEN1, PRDX1, NECTIN1, ELOVL3, SLC6A13, C14orf132, TCF23, DNASE2, ERBB4, ADAR, IRF5, NUPR1, UBA7, CHST2, AKAP1, PEX39, LY86, SHROOM1, DIP2C, GDPD1, PRR30, SHF, ESRP2, CLP1, NOG, DTX3, FAAP100, SLC12A7, LMNA, FSCN2, SPRYD7, EPPK1, STAC3, DCUN1D4, PIGK, SYN2, CCDC141, DAND5, ADK, TRIB1, KBTBD2, LRP1B, ZNF778, DHRS9, PSMA6, BSND, COPZ2, EFHD2, CRIPT, TSHR, KCNJ11, FUT2, RAMP2, CDH3, SORBS1, MTCH2, VPS11, F3, SACK1E, NPIPB6, AKR1A1, DNAJC13, TRIM46, ZBTB14, ABRAXAS2, PLXND1, SEMA4A, PKP3, RCC1, MED1, IGF2R, SIM1, CRCP, ZPBP2, TMEM51, RASA2, SPIRE2, DDX1, PDZK1IP1, SREBF1, OPLAH, PELP1, HCRTR2, PIK3R1, KLF12, TMEM200A, OR4C15, MRPS30, CR1L, RBBP5, ABCA4, PSMD1, H1-7, SLC52A1, SMAD3, NKX2-6, NCOA6, GPR12, TCL1B, SLC4A10, LAMA5, LHX3, MOK, BCL11A, ITM2B, DEF8, CRTAM, WNT9A, GMDS, ACOT2, RPA2, ZBTB7A, DNAJC16, INO80, OR4C16, WDSUB1, CACNG4, RAB2A, MAPRE2, IL20RB, HNF4G, UQCR10, SLC22A1, RGMB, ANKFN1, EAF2, KLF1, TMEM184B, DDI2, HECTD4, CCDC17, PSMD12, GRM4, MAU2, ZNF512, GNAS, C10orf71, FAM131C, APH1B, DYNLRB1, EEF1AKMT4-ECE2, GRK7, TOMM40, MRTFA, CASKIN1, SEMA4D, SHLD2, C1QTNF4, NMT2, SLC1A7, LTK, AGBL2, E2F2, BCL11B, UNCX, GAB2, TENT5B, CALR, TTC8, NECTIN2, NBAS, PPM1J, IDUA, KNG1, SETBP1, MAPK3, TMEM106C, PTMA, MYBPC3, TRH, ELK4, VCAM1, KLHL27, UBE2Q2, IP6K1, TPCN2, TTC9B, PDE1A, SMAD7, ZNF768, DTWD1, TMEM185B, ARID5B, GCG, BANF1, NUDT2, IPPK, TNKS, KCNK10, CENPW, FFAR2, MBNL1, PAX4, SERTAD1, TLN2, MDH2, DPM3, MSANTD1, XIRP1, EDAR, POP5, PGP, SP7, DEGS2, FGFR4, RTN4RL1, UVRAG, TSGA10IP, NDRG1, TRAP1, ZBTB38, CHD6, PJVK, TMEM163, DMRTB1, LTBP3, BCDIN3D, NPAS2, GIPC1, HHEX, ARSJ, UBXN6, INS, PAX8, AKAP7, KCNH1, SPSB4, NOB1, ANKRD9, RRAGD, COX14, B4GALNT1, MCAM, CCDC63, MINPP1, PLEKHA1, CACNA2D1, RBBP8NL, HSPB9, TRMT61A, ZNF655, PDE4C, ZNF800, SWAP70, HPGDS, AOC1, RGS12, PDLIM5, EMILIN3, CTSH, NT5C3A, IGDCC4, DPF3, NES, SUSD3, FUBP3, OR52H1, CELSR2, NDUFC2-KCTD14, TGFBR2, AP5B1, SKIC8, SNX10, ZDHHC11B, PRXL2A, CACUL1, GP5, GTF2A1, EPS8L2, HOXD1, RTF1, RAB11FIP5, ARHGEF26, ACOT6, CLEC18C, GOLGA6L4, ZNF396, ENPP2, PSMA5, CDK12, MACF1, CPNE4, SESTD1, FAT3, ETV6, PSD4, BSN, FAM89B, TRIM48, DRAP1, RAD54B, IFITM3, FNBP4, BNC1, HOXC13, GRIFIN, TRAF3, CHCHD2, KCNG4, ASCC2, GK5, IGFBP5, AMHR2, NRSN1, LAMC1, IL27, PDE8A, P2RX7, CLCNKA, SOCS2, RTCA, VDR, NBEAL1, COL8A1, ASCL2, PIK3R2, LRRC25, OR4P4, RNF135, PHKG1, IHO1, INPP4B, LIPH, SPATA33, TACC2, VAMP4, CFL2, TERF2, RD3, SULT1A1, MAP3K14, SELENBP1, GLTPD2, TTLL4, SACK1C, HGFAC, TNRC6B, NUCB2, SND1, TUBG2, SPG7, GSTA1, SERPING1, SLC26A9, SSBP3, OR4A5, SPPL3, ZDHHC18, MAPKAPK5, TSPAN9, HTR1D, SART1, PNLDC1, ACBD4, FCAMR, TBX21, NMI, TRMT11, IGSF21, GRHL2, RPL13, LAYN, RPRD2, KCP, OVOL1, SPATA2L, LDB3, CTDSP1, SPATA18, SNX6, OCIAD1, RPAP1, TMEM250, NICN1, PNPO, ST6GALNAC4, TLR10, RREB1, RBM38, SRARP, HTRA1, CIMIP6, MITF, HSPB1, CDC42EP2, SMLR1, SQOR, ZNF318, TRIOBP, METTL21A, DSTYK, PACSIN3, NAA60, IQCN, CYP26A1, GP1BA, HNRNPA3, EIF3C, RGS14, PIGV, SCNN1G, SCN5A, RTN4RL2, OR10AD1, FADD, PURB, EIF3D, IL36R, KCNH2, PPP1R1C, NEU2, NMB, SRP54, PPP1R3B, CPA5, CNPY3, VPS18, PRX, SOWAHA, KCNQ2, CCDC158, CAMK2G, MYMX, CRABP1, SLC2A9, NAA25, ZNF518B, IZUMO1, CTLA4, GOLGB1, PIBF1, HELZ, LSP1, KCNN3, EPHA2, MOGAT2, EFEMP2, ZNF14, PTPRN, SH2B1, ZC3H11B, XPNPEP3, PDE1C, OSBPL2, ARRB2, DHODH, SNX11, MAS1, RALB, ABCF3, KPNA2, UMOD, SPI1, C4BPA, MTARC1, MANBA, RASD1, ACADS, ZNF101, SMIM38, IKZF1, PRKCE, HMGA2, SLC43A3, CLDN14, ALMS1, NRIP1, NUPR2, MIPOL1, CPNE7, OR4C46, GP2, FOXD2, BIN3, KLF3, PRDM8, HLA-DQA1, CDC5L, CUX2, TEX46, MR1, WNT7A, CHST12, ZCCHC10, CENPE, ACAD10, LRG1, OR51V1, CSPG4, PEMT, PPP2R1B, PMVK, PSMD2, LMNB1, SMKR1, ERI1, PRDM7, BPTF, SLC45A4, TRAFD1, COXFA4L3, THADA, TMEM125, ARRDC2, CWH43, TBX4, CCN3, PTPN11, TCTN3, TET3, GSTA2, POLR2F, TYRO3, SLC17A2, GATD1, KIF3C, PIGH, A1CF, PRKACG, VEGFA, FAAP20, C12orf60, AFG2B, DPEP3, POLR2H, BCAM, RCBTB1, EEIG1, UBAP2, FOSL1, APOC1, C5orf63, KPNA3, GLIS1, VPS72, CD34, ACOT4, ACSM2B, UNC119B, YY1, BRD3, ALOX15, PTPRC, AP3B2, FIBCD1, STAT3, GPR88, OR4A16, SLC49A3, H2AX, MRPS18A, PCYOX1, ZYG11B, MYO19, BICD2, SCN10A, PAPPA, ZNF572, ATP5MC2, CNTFR, FGF21, HEXIM2, MSRB3, UBASH3B, TPRKB, GPRIN3, C17orf58, ETS1, AFG1L, EEF1A2, ATP9B, NEUROD2, ZNF490, MYPN, ELOVL1, ZNF641, AHR, RAMP3, NACA2, EPRS1, IGLL1, DCAF12, SEMA6C, ZSWIM2, OSM, SLC25A17, PLEKHA3, MUC1, NIPSNAP2, OR5D3, TRIM8, GSTA5, MARCHF3, PCOLCE2, NFATC1, ZFP90, CATIP, ENSA, RNASEH2C, NF2, HNRNPA1L3, RBX1, ATP1B3, B3GNT7, RPLP2, GRB7, SYCP1, SLC9A4, FAM53B, APOE, JUND, C2orf78, RSBN1L, QRSL1, PSMA4, TUBG1, SLC22A2, TRHR, ZDHHC5, RBFOX2, BDH1, YTHDF1, CIMAP1B, DES, APOBR, HMCN1, CDK5RAP3, EVX1, SERPINB9, PPDPF, FAM110C, ARSB, PMFBP1, ARMC9, ACVRL1, FAM171B, ACSM5, SLC7A13, TRUB1, CAVIN4, IL18RAP, CSF1, SP1, CHD9, DPEP1, CYP2W1, DYDC2, FGFRL1, HSD17B6, EIF5, KCNS3, ETNPPL, LEMD3, OPN1SW, TRPC4AP, ZBTB17, EEF1AKMT2, LOC124906010, CYB5B, CTNND1, PLD2, ATP6V0D2, DTNB, EFNA3, SHH, HYDIN, TUBB3, NCAN, PSMD3, IL17RD, RRP7A, PTPN14, RDH16, MSL2, NKX1-2, MXD3, TYROBP, LPA, CHD7, CUEDC2, AGPS, HNF1B, USP10, TMEM176A, GFRAL, CCDC137, SEL1L, CTSS, HMGCLL1, STAMBP, MAFF, SEC11A, YPEL3, FAM120A, DNPH1, SENP2, ACP3, ENY2, SMIM29, APOL1, KANSL2, TBC1D1, ALDOA, GTF3C2, PPARG, SESN2, ZNF512B, DPM2, ZNF592, NAGLU, KCNK7, NXPE1, PYCR3, PRLHR, ALDH2, TESK2, TAF4B, SEPTIN14, FGF3, CHAC1, DACH1, PPP1CC, GMEB1, CLEC18A, SLC12A4, CEP55, SRRM3, MTMR7, TMEM244, KCTD13, C1orf210, KIAA0319, CSRNP1, TLCD3B, CX3CR1, OR8S1, PPFIA2, HLA-DRB5, DGKH, QRICH1, SIKE1, CAD, ZBTB46, KIF21B, GBF1, MAT1A, DBP, DPY19L3, SLC15A2, DAB2, SLC39A8, ALKAL2, MARK3, APOL4, CCDC184, CHRNA3, NYAP2, FCMR, CDK18, ASCC3, TM4SF5, TCL1A, A4GALT, HRG, WWP2, NOLC1, SDR9C7, NFKB1, TRNP1, FOXO3, UQCC1, ATP5F1D, U2SURP, CA2, COL2A1, EZH1, MCL1, RPSA, APOL3, EDEM2, CDH20, MAGOH, TPPP, MSTO1, RGS9BP, CCDC71, NRF1, ADGRL2, DDC, IL23R, FSCN3, NUF2, UBE2J1, OCIAD2, NMRK2, PHTF2, LUZP1, PRR15L, GMPPB, AMIGO1, ZFAT, SLC6A12, RAPSN, SPTBN1, DRC12, CPLX1, CNOT9, CST6, HNRNPL, BCAS1, IREB2, ATF7, ZHX3, RPS27L, CPXM1, CCNP, CTCFL, DNER, TIE1, PSMD6, CALCRL, SLC22A3, GCKR, CDHR4, PKLR, LRP4, MYL2, WDR1, SVIL, ADAMTSL3, PTPN12, CYB561D1, RASGRF1, FGF23, RHPN2, CKB, MAP2K4, FRYL, SLC7A9, GRB10, SLC28A2, TMPRSS5, ZFP3, PSMC3IP, CTRC, SNTN, DR1, ARHGEF25, CLMP, ZNF793, DCAF4, NUCKS1, HAPLN4, CHAF1B, CGREF1, HEY2, CGNL1, PPM1G, RRP36, KLHDC8B, DENND3, INAVA, VAV2, EPB41L2, CERS2, THEMIS2, CYP26C1, LMAN2, FIBP, HORMAD1, ZNF570, RAD51C, SRPK2, RAPH1, KDF1, PSMC3, ATP6V0A1, PTGER1, STC1, MROH6, TTBK1, NFE2L1, CTIF, LACTBL1, FGF6, NINJ1, GPRC5B, EML5, TBKBP1, IKZF3, SLC4A8, SLC30A1, ARL11, XPNPEP1, SEPTIN8, MCHR1, CXCR4, ANKRD28, BMI1, C3orf70, CD19, ARPC2, PSRC1, SUFU, INHBB, NUMB, ATXN2L, LSM3, BANP, VMO1, BEND3, CAMKV, STAC2, ASXL2, USP4, CTRL, USP38, MIS12, FKBP7, RPS10-NUDT3, PLEK2, AKT2, NNMT, TMEM167B, CCDC73, EXOG, ZNF713, PGM5, GUSB, IGF2BP2, SNRPC, VIRMA, POU2AF3, TBX3, MTIF3, NUP160, HSD17B1, ACSM2A, SORL1, GID4, IL18R1, NDUFS3, KLHDC4, HYKK, BAZ1A, RAB29, HLX, MST1R, CHRNB4, NOL6, IFI30, TPM1, TRIP13, SP6, KLHL36, MED18, NPIPB9, CATSPER1, DAG1, REXO2, NF1, TEAD4, HSPA4, MYEOV, LYZL1, SECISBP2L, RCOR3, TSHB, GBGT1, EPHB2, SLC8A1, OR4C11, PLA2G15, ASS1, STAT5B, STARD3, GADD45G, ERP29, ZNF346

Column: 41598_2024_59747_MOESM5_ESM.xlsx-Sheet1-Downstream_gene_ID
Genes (1006): LACTBL1, RAD23A, RPL31, B4GALNT4, CSF1, NOTO, SLC5A6, YPEL2, DPEP3, DNAJB1, RPH3A, SRRM3, IFI30, GUK1, NCKAP5L, DCDC2, LPA, LOC124906010, EIF4G1, RPS21, SLC60A1, DGAT2, ELFN1, CHAT, CRADD, NUP160, BPNT1, COASY, BCAS2, SIK2, TNPO3, USP38, FOLH1, LMAN2, ACKR5, OR4C15, NCOA7, APOL3, SPEG, PPFIA1, PMVK, MRPS6, ABHD1, OCIAD1, TAL1, HNRNPA1L3, OR4A5, TPRKB, SLC25A11, MYOF, BOLA3, ARMC9, AHI1, ZFP90, VIRMA, HOXC12, CRYGN, HMBS, GRIK2, NECTIN2, ENSA, ABCA4, C20orf141, LRRCC1, RAI14, AKR1A1, MIDN, CLCNKB, CDKAL1, PHF2, NFE2L3, RETREG3, NRSN1, IL12RB2, MED18, SLC28A2, MINK1, RBL2, EDEM2, TBX4, IL18RAP, SPATA7, NUPR2, BMPR1A, ETV5, PTGFRN, BCAS1, IRF5, IGF1R, TM6SF2, CCDC136, LAMC3, SUPT3H, ZFP36L2, NPIPB8, PLAU, DLL4, GIPC1, SLC34A1, NIPSNAP2, GPATCH1, NDC1, LRRC55, WDR87, PSPH, UBE2Q2, IL33R, CST6, ZNHIT3, ZRANB1, KLHDC7A, FGFR4, FNBP4, ATOH7, ASXL2, MPL, SLC25A17, DRICH1, DEF8, CREBBP, SGF29, CHD7, CHD6, ELOVL3, TRMT61A, EPRS1, SESTD1, CALCOCO1, ATP8B4, OR5BS1, SMIM38, RUBCN, TIE1, SLC30A3, DPP4, NUCKS1, DDX1, UNCX, YTHDF2, PEMT, SPTBN1, NCR3LG1, SENP1, MYZAP, PIGR, SLC22A7, SPON2, FKBP7, OR4C16, VIL1, KAT5, CSTPP1, NFIX, ALDOA, AAGAB, CA11, SCN8A, EHBP1L1, IL37, MGAT5, CORO1A, BAZ2B, XYLB, KAT2B, TRIM33, PLEKHA1, PRDM8, PNPLA2, MYO1G, NRBP1, IL27, CA12, MAT1A, DIS3L2, MSI2, PRDM12, IGF2BP2, E2F2, CCDC121, ABRAXAS2, FNBP1L, HOXA13, AKT2, PLEKHH3, ARHGAP29, SOX6, DCUN1D4, THPO, C19orf47, SIPA1, DPP8, GPBP1L1, BMP5, KDM5A, SLMAP, SHROOM1, NFKB1, RAB11FIP4, SLC22A1, BAZ1A, AFAP1L1, CIMIP1, HAPLN4, BIRC7, SPATA31H1, PRG4, ARID1A, ADRM1, ZNF607, TRNAU1AP, TM6SF1, TRIM48, PPM1E, CD46, ATP1B3, STOX2, TMEM184B, CLNK, AMHR2, BCL11B, CCDC170, LFNG, MYL2, ATXN2L, SEMA4A, GMEB1, IQCB1, DUSP11, CCDC163, CCNT1, PTK6, HNF4G, VCL, SLC7A2, CASTOR1, SERHL2, VKORC1L1, BAG5, YWHAG, AMN, KLHDC8B, CFAP144, ARPC2, ANP32D, MPV17L2, CHRNA5, CDH1, ILRUN, BRAP, DPAGT1, SLC30A4, PDE1A, GAK, INO80, ZDHHC5, PKHD1L1, GPR139, EGR3, FBXL20, PPP1R3B, RNLS, PTCRA, PDCD5, MSRB3, ACSM2B, RP9, AP5B1, C17orf67, XIRP1, ASL, CTSH, STMN3, SCAF8, TFPI, ID3, PAX4, CYP26A1, ALG9, SKI, JHY, HHEX, CAVIN1, GLTPD2, CPT2, ZSWIM2, FAM171A1, OSBPL7, GDPD3, HCN1, HEATR4, H1-7, TRHR, FBXO42, EXD1, LHX3, TSPAN14, APOC1, PLA2G4A, RPS6KA2, ASCC3, SYNM, RCOR3, TNKS, ZNF641, OR4P4, ZC3H11B, APOE, NFKB2, NPLOC4, LAMC2, CACNA1S, TMEM219, GSDMA, RTKN2, DNAJC10, FFAR4, C11orf71, IQSEC3, YPEL4, CFL2, KPNA2, DPH1, MAP3K11, C17orf58, PRKG1, IGF2R, STAMBP, FLNB, YY1, RBM43, SKAP1, CHRNB4, GRB7, CUL2, SERTAD1, PACSIN1, MOBP, ARL3, RPA2, DMBT1, EFNA1, NKD2, WDR72, GRB10, NAA25, RDH16, MYBPHL, HLA-DRB5, IKZF2, ITPKA, PDILT, SAMD10, NUPR1, SERPING1, STC1, ATP5MJ, TOP1, B3GNT7, ANXA9, HNF1B, PDE7B, ST13, APOL2, DCDC1, CCR8, ARHGEF26, MED8, FBXO22, UQCRHL, VWA5B2, HOATZ, KCNH2, OR4A15, RPAP1, TALDO1, ICOS, TH, PTGR2, HTR1D, PITX3, BRD3OS, SLC45A4, TOM1L2, RBM47, MRPL33, LACTB, CPXM1, MYEOV, KRTDAP, PSMB10, DSP, DHRS9, ABCD3, ABCC10, CTSK, WWP2, ACTG2, IFITM10, OVOL1, TMCC1, L3MBTL3, DCAF12, EIF1AD, EXOSC4, IER5, PTGS2, ACVR1B, BTBD16, CABP7, IFIH1, TSEN2, CTSS, HBB, TCF23, NASP, CMSS1, DRG2, PRXL2A, WNT11, COL8A1, ACADS, BICD2, PLG, BRIP1, PSMD12, XRN1, SPPL3, FSTL4, R3HDM2, APOC4, ENPP2, TANC1, TRIM8, C1orf116, SLC39A13, THSD7B, CHST2, ACP3, P2RX4, ITM2B, SLC16A10, USP19, KCNK2, SKAP2, SUCLA2, GFRAL, CMTR2, HEXIM1, ATP13A3, CYP27A1, ABHD16B, NFATC2IP, RBM25, GSDMB, ASTN2, SPI1, FGF6, CHLSN, USP10, SMAD7, TNFSF11, KNG1, SLC30A10, FOXA1, PIP5KL1, GSTA2, GNMT, CEP89, EXOC6, FERRY3, HSPA4, SP1, FUBP3, TMEM60, GSTA1, PELP1, GTF2A1, GCC1, CUX2, EEIG1, NUDT3, NEUROD2, LRRC66, RAB8B, PSMD2, SLC7A5, AHCYL1, INHBB, JUND, CACNG1, ZNF232, SNCA, AOC1, PXYLP1, WWP1, OR52B6, CLDN10, PHACTR4, PPP1R1B, UQCC1, CDHR4, ZNF592, MSTO1, UMOD, ARHGEF25, ATP1A1, ZFYVE1, PCCB, QSOX2, CD55, TET1, CTIF, RAPSN, CEND1, GATM, DRGX, NPIPB9, PDE6D, ASCL2, NXPE1, RASA2, MED11, KLF15, NAT8, CRABP1, RESP18, WNK2, H2AC25, WNT3A, SIGIRR, SIM1, SYN2, SMPDL3B, PPARG, EPB41L2, INPP5D, ZBTB32, FARSA, TCF25, TPCN2, TLR1, SNRPC, RAB5C, KCNG2, C2CD4B, NFAT5, IQCN, SLC25A44, APOL4, DPEP2, TBX21, MARCHF3, TOMM40, EXTL2, PRR15L, RRAGD, IKZF3, GAL3ST3, PLEKHA3, CNNM2, TENT5B, PSKH1, BLTP3A, MED19, SLC11A1, OR4C46, BORCS7, ARL11, RREB1, C11orf21, DHX36, ATP5MC2, TCL1A, ALDH3A2, ADAMTS7, ANKRD33, NOS3, RBX1, NFKBIA, ZDHHC11B, RGS14, PICK1, SLC9A2, ALG8, CACNG2, KLF1, UBE2H, SLC9A4, SYPL2, MARVELD3, KRTCAP2, HMGCLL1, SFN, HLA-DQA1, PCK1, EPHA2, TBXAS1, PITPNC1, COPS2, MAP1LC3A, LEMD3, KBTBD2, BDKRB2, PRRC2C, ALMS1, VCAM1, ZNF518B, CDK12, EIF3CL, PBLD, CEP72, PTPN3, MRS2, LSM4, CARD19, CALCRL, ZNF839, PAQR9, SOWAHA, ACTG1, DPF2, ANKRD11, SLC43A1, TRAIP, MAS1, LAMC1, EEF1AKMT2, C5orf63, CDK10, IFT70A, MON1A, RASGRF1, CRISPLD2, KIF3C, CCDC85B, CTLA4, DSTYK, PDLIM5, ADM, TFEB, PRKAR1A, SIM2, TTBK1, TUB, TSGA10IP, ARHGAP27, SLC7A13, UGT8, OCIAD2, PLCD4, TUFM, VEGFA, SENP2, COL25A1, SLC2A11, TSPAN9, SLC45A3, GOLPH3L, SCN10A, LARP4B, SLC9A1, MED9, CELA2A, SH3YL1, DAPK3, FBLIM1, FAM180B, SMLR1, HECTD4, TFDP2, RGS12, TMCC2, SLC25A29, CWH43, ACOT4, SLC29A1, HGFAC, AKAP11, TCAP, ATRNL1, FKBP9, ZYG11A, HDGFL2, ASCC2, TARS2, OR10AD1, MICALL2, FOXO3, CDC14A, MTMR3, FAM120AOS, GLIS1, FGF5, HEY2, WDR1, DYM, SORL1, DCAF4, CIMIP7, MYORG, GATA5, AGBL2, HMGA1, IRS1, ILDR1, ALPK3, NAGLU, CHCHD4, TNP1, LEP, PSMB4, H1-0, SURF6, CFL1, MLST8, AK5, CDK5RAP3, CHCHD2, AKAP7, CTDP1, RNF152, PIP5K1A, PLXNA2, CATSPER1, MYH9, RNF26, LPIN3, CPNE7, ACVR2A, NCALD, NRF1, TRAF5, ENTREP3, CERS6, ZNF713, EYA4, IREB2, EPB41L3, DMGDH, NAIF1, KCNN3, PLS1, PRR13, FUT1, GADD45G, MST1R, NFATC1, TEX46, SERPINB6, HYKK, FAAP100, APEH, ZNF14, SQLE, ADSL, ERP27, SART1, CTRC, SLC15A2, CENPW, USP3, FDPS, GCG, NUDT4, FXN, FAM25A, PPDPF, RABEP1, CABP1, E4F1, CLDN14, CSF3, CD2BP2, FLI1, EEF1A2, AMIGO1, GATAD2A, CHMP1A, MGA, MITF, KLF5, RARB, RD3, LRFN3, RAB29, CYB5B, PCGF3, ZNF572, ST3GAL1, DGKH, SSR1, PLEKHH2, IGF2, MTCH2, RAB7B, CCN3, C16orf90, NXPE4, EBPL, PLA2G15, CENPF, ZNF747, ARFGAP3, NPEPPS, SDR9C7, VPS25, DYDC1, MAST2, PSMB6, RPL18, HSPB7, CBL, RDH14, COPZ2, KANSL2, LHPP, SEC11A, OR4S2, GTF3A, BCL11A, CD86, SLC7A6, PPP4C, NACA2, ACOT6, KIF21B, SLC30A1, TSPAN2, GPBAR1, CTSW, GGT7, SSBP4, MEGF10, PRDM7, PRRG4, MN1, CRABP2, C3orf62, MYMK, MAP2K2, EPAS1, C3orf49, SND1, DYNLRB2, GSTM4, GADL1, SLC22A3, PSMA4, HLA-DQA2, CYP24A1, SERTAD3, RHEB, KDM1A, SHROOM3, CXCR4, GCDH, SCN5A, CELF1, ALDH2, TRH, RCOR1, COL2A1, KIF11, TRUB1, PPP1R3A, PBX4, PPARGC1A, GIGYF2, RPL6, SETD3, INO80C, PKHD1, GSTA5, RPP25L, KLF12, JCAD, PDE8B, VMO1, CLEC18A, PHETA1, ETS1, ARMC2, HTR3D, SLC6A13, HES1, EML6, TPST1, INKA1, ABCC8, SEMA6B, DPEP1, NSD1, PLEKHM2, SCN11A, MBNL1, MANBA, UBAP1, NLRP1, MUC1, PBXIP1, EIF5, FAP, MXI1, TRAFD1, ERI1, TLR10, NUDCD1, ZNF469, TXNL4B, RALB, COXFA4L3, HESX1, GCHFR, MGMT, VPS9D1, CD28, PDPR, IP6K1, CCNP, ZC3HC1, ARRB2, TMEM106C, CIMAP1C, ZPBP2, CHD9, OR9Q1, NELFCD, PROCR, CYP20A1, POU2AF1, RPL13, GAB1, TSHB, UBE2D3, TIPE2, TRA2B, XKR6, EIF2B4, SLC22A2, TNFAIP6, CD58, PRSS3, GPR61, PTPRJ, FAM177A1, CDH20, CDH3, YY1AP1, LRP8, SLC9A9, MYOT, CACUL1, TPM1, TMEM252, SLC35G2, SMAD3, CREB1, FAIM2, ACAD11, PTPN12, ATP2A1, DDB2, FGFRL1, FUT2, PLEC, ARL16, ARMS2, CERS5, ENTPD1, PTPRF, WNT7A, KRTAP5-6, PCSK9, SYT1, PDE3A, HSPB1, SLC14A2, CPA1, CKB, STAT5A, CTXND2, GPRIN3, ZSCAN2, PCED1A, GRIFIN, PSRC1, MAMSTR, GPX1, QARS1, ITGA8, CHRNA9, CBX1, C1orf210, SLC41A1, DOK7, C11orf68, ACSM2A, NFE2L2, TRIP12, OR4C11, ZNF397, GLI2, DUSP14, RNF212, LIPF, MARK3
